Paper: PMC3951170
Source: Rummagene, which extracts columns of genes from supplementary tables. Genes are given as human symbols even where the study used another organism, and not in the table's order.

Column: v1.xml-Table_2-Gene_ID
Genes (21): KLRC1, CD74, CD8A, HSP90AB1, IFI30, KLRC3, PDIA3, HLA-DMB, PSME2, HLA-DRA, CTSS, B2M, HLA-DQB1, HLA-DOB, HLA-DPB1, CREB1, CIITA, HLA-A, NFYA, KLRD1, HSPA1B

Column: v1.xml-Table_3-Unnamed_0
Genes (19): PSME2, NFYB, RFXANK, HLA-DOB, CD8A, HLA-F, NFYA, PDIA3, KLRC3, CTSS, KLRC1, HLA-DPB1, KLRD1, HLA-A, TAPBP, HSP90AA1, HLA-DMB, HSPA1B, CD74

Column: v1.xml-Table_4-Unnamed_0
Genes (15): HSPA8, HLA-DRA, HLA-DPB1, HLA-B, CIITA, HLA-DMB, CD8A, HSPA1B, HLA-F, HLA-A, KLRD1, HLA-DOA, CTSS, KLRC3, HLA-DPA1
